Paper: PMC11343418
Source: Rummagene, which extracts columns of genes from supplementary tables. Genes are given as human symbols even where the study used another organism, and not in the table's order.

Column: pone.0306823.s001.docx-0-Camera; pone.0306823.s002.docx-0-Camera
Genes (5): C6, C3, C4A, C2, C12orf57
